Paper: PMC3507052
Gene lists read by software from the paper's tables and supplementary files (Rummagene). Names were converted to human gene symbols, whatever the organism studied; row order is not kept.

Column: AD2012-863041.nxml--Receptor
Caption: stimulated and the HSP (hsp70, hsp90, calreticulin or gp96) that is used for stimulation (**Table 2**)  A summary of reports showing activation of APCs by HSPsMaturationNDCD14TLR4CD40Toll/IL-1RTLR2/4CD91, TLR2/4TLR2CD91
Genes (6): CD14, TLR4, LRP1, TLR2, CD40, NDP
